Paper: PMC6842958
Source: Rummagene, which extracts columns of genes from supplementary tables. Genes are given as human symbols even where the study used another organism, and not in the table's order.

Column: fgene-10-01008.nxml--Gene
Caption: 6 (6.3%) PIK3CA mutations and 1 (1.0%) BRAF mutations. No MET amplifications were detected (**Table 4**)  Frequency of mutations in lung squamous cell carcinoma samplesBRAFEGFRKRASMETPIK3CA
Genes (5): BRAF PIK3CA KRAS EGFR MET

Column: fgene-10-01008.nxml--Unnamed_0
Caption: 6 (6.3%) PIK3CA mutations and 1 (1.0%) BRAF mutations. No MET amplifications were detected (**Table 4**)  Frequency of mutations in lung squamous cell carcinoma samplesBRAFEGFRKRASMETPIK3CA
Genes (10): ALK MET NRAS RET KRAS BRAF EGFR ROS1 ERBB2 PIK3CA
